Source: Rummagene, which extracts columns of genes from supplementary tables. Genes are given as human symbols even where the study used another organism, and not in the table's order.

Genes (6): LATS1, MOB1A, MST1, SAV1, TEAD4, YAP1
Column: ijms-26-05938.nxml-Table_1-Molecule

Paper: PMC12250049
